Paper: PMC12561966
Gene lists read by software from the paper's tables and supplementary files (Rummagene). Names were converted to human gene symbols, whatever the organism studied; row order is not kept.

Column: biology-14-01370.nxml-Table_3-PRMT_Isoform
Genes (9): CARM1, PRMT1, PRMT3, PRMT9, PRMT6, PRMT5, PRMT7, PRMT2, PRMT8
